Paper: PMC11604704 (part 3 of 3)
Gene lists read by software from the paper's tables and supplementary files (Rummagene). Names were converted to human gene symbols, whatever the organism studied; row order is not kept.

Column: 41467_2024_54749_MOESM9_ESM.pdf-7-Unnamed_0
Genes (6): PDGFRB, TLR3, EGFR, TLR4, PDGFRA, FAS
